Paper: PMC3564856
Source: Rummagene, which extracts columns of genes from supplementary tables. Genes are given as human symbols even where the study used another organism, and not in the table's order.

Column: pone.0054873.s005.docx-0-Gene_symbol
Caption: of 68 genes found to be upregulated by MYC across multiple contexts and assays (**Table S4**)  Genes in the MYC signaling signature.(DOCX)  Click here for additional data file
Genes (22): CLPB EFTUD2 FEZ2 HOMER1 RRP9 RUVBL2 SEPHS2 SERPINE1 SFXN1 SHMT1 SLC16A1 SLC20A1 SLC25A3 SLC25A4 SLC2A1 SLC6A1 SLC7A5 SMN1 SNRNP70 SRSF1 SRSF2 SRSF7

Column: pone.0054873.s005.docx-0-Gene_Symbol
Caption: of 68 genes found to be upregulated by MYC across multiple contexts and assays (**Table S4**)  Genes in the MYC signaling signature.(DOCX)  Click here for additional data file
Genes (23): SNRPB SNRPD2 SNRPD3 SREBF1 SRM SRPK1 STAT5B SUMO2 SURF6 SYNGR1 TARBP1 TBL3 TCF3 TDP1 TERT TFDP1 TFRC THOP1 THRA TK1 TLE4 TOP1 TP53

Column: pone.0054873.s005.docx-0-Gene_Symbol_2
Caption: of 68 genes found to be upregulated by MYC across multiple contexts and assays (**Table S4**)  Genes in the MYC signaling signature.(DOCX)  Click here for additional data file
Genes (22): NOAZFP TRAF2 TXN TXNL4A TXNRD1 TYMS UAP1 UBE2C UCHL1 UCK2 UCN2 UMPS UNC119 UXT VARS1 VDAC1 VRK1 WDR12 WDR3 YWHAE ZNF239 ZNF532
